Paper: PMC11605246
Source: Rummagene, which extracts columns of genes from supplementary tables. Genes are given as human symbols even where the study used another organism, and not in the table's order.

Column: DataSheet1.docx-2-Genes_in_human
Genes (15): ALOX15, CD163, CD86, CRY1, GAPDH, HK2, IL10, IL4, IL6, MAX, MRC1, MYC, NUCLEOLIN, PER1, STAT6

Column: DataSheet1.docx-3-Genes_in_Mice
Genes (6): GAPDH, IL10, IL4, MAX, MRC1, MYC
